Paper: PMC10068337
Source: Rummagene, which extracts columns of genes from supplementary tables. Genes are given as human symbols even where the study used another organism, and not in the table's order.

Column: EMBJ-42-e112699.nxml--Human
Caption: Olson, 1999; Box et al, 2016 or nucleolin (NCL) (Mongelard & Bouvet, 2007) (Table **14**)  Other factors involved in ribosome biogenesisNPMNCLDDX1HECTD1USP36UBR5VPRBP
Genes (7): DCAF1 DDX1 HECTD1 NPM1 NUCLEOLIN UBR5 USP36
